Paper: PMC9520490
Source: Rummagene, which extracts columns of genes from supplementary tables. Genes are given as human symbols even where the study used another organism, and not in the table's order.

Column: Table_1.XLSX-Table_S2-Unnamed_1
Caption: (Willer et al., 2013). The details of each summary statistic dataset are provided in **Supplementary Table 1**  Click here for additional data file
Genes (6): ZNF568, FYCO1, CCR1, IL10RB, NUDCD2, IFNAR2

Column: Table_1.XLSX-Table_S3-Unnamed_1
Caption: (Willer et al., 2013). The details of each summary statistic dataset are provided in **Supplementary Table 1**  Click here for additional data file
Genes (76): COG5, FES, EIF2B2, IL6R, VAMP8, UBE2Z, DRC3, BCAR1, PSRC1, DBR1, UTP11, TRPC4AP, SLC22A3, POC1B, MAP1S, NT5C2, ITGB1BP1, ADAMTS7, NAGLU, ATP5PO, PDE5A, SMARCA4, CARF, USP39, TRIM65, WBP1L, TMEM170A, CARM1, MIA3, ALDH2, BECN1, JCAD, ATP2B1, UFL1, GPSM2, CELSR2, NEK9, DCST2, GSTT1, EPOR, AIDA, NBEAL1, PHACTR1, MFGE8, SWAP70, ICA1L, PRXL2A, SF3A3, ARL3, MRAS, DHX36, MST1, HERPUD2, SMAD3, ATP5MC1, FHL3, ATXN7L2, TUBG2, CFDP1, TMEM150A, RGL3, YIPF2, SUFU, BRAP, RETREG3, GGCX, UBXN2A, HECTD4, TAF1A, RCBTB1, DHX58, INPP5B, MLH3, CXCL12, SNF8, EML1

Column: Table_1.XLSX-Table_S4-Unnamed_1
Caption: (Willer et al., 2013). The details of each summary statistic dataset are provided in **Supplementary Table 1**  Click here for additional data file
Genes (44): PLEKHA1, RSAD1, PAFAH1B2, FADS1, KCNK7, MROH1, PYROXD1, AKTIP, SYN2, HHEX, INO80E, TCF7L2, PPARG, PSTPIP1, CAMK1D, PABPC4, HSD17B12, HMG20A, NOTCH2, ZFP36L2, DDX42, BOP1, C12orf43, ABCC5, TACC2, ZNF517, UBE2Z, HOXB4, YPEL3, ITGA1, PRC1, ADCY5, KLHL42, FIBP, ZCCHC24, LYPLAL1, TMED4, SLC67A1, WDR97, GDF11, CTSW, PACS1, WFS1, KCNJ11

Column: Table_1.XLSX-Table_S5-Unnamed_1
Caption: (Willer et al., 2013). The details of each summary statistic dataset are provided in **Supplementary Table 1**  Click here for additional data file
Genes (395): ZKSCAN1, SAV1, NUDT2, NPPA, MRAS, RPTOR, TM7SF3, CFAP68, COG4, PTPRJ, TMEM176B, ZNF383, DCAKD, NME6, KAT2B, GBF1, POM121C, MARCHF2, GPR153, ATG7, WASF2, STRN, ARHGAP1, CEP170, TRAP1, WFIKKN1, HRCT1, SKAP2, SIPA1L3, ARID1A, YES1, UPF3A, SLCO2A1, CREB3L4, TSPAN3, SVBP, MAP4, CWF19L2, PHETA1, LFNG, INO80E, TNNT3, PRKCZ, RPAP1, PCNX3, NADK, GOSR2, PIGV, PLVAP, ZNF276, ZNF84, ZNF793, DDB2, NDUFAF1, DCAF12, ZNF585A, STX1B, ATP2B1, CCDC66, GUCY1B1, EPHB6, TMEM170A, ZZEF1, PDF, FBRS, MADD, SANBR, ZNF589, GKAP1, ZNF668, MAPKBP1, INTS8, MAP3K11, GLTP, ARMC5, NRBF2, WBP1L, ELOF1, ZNF557, SPIRE2, ATF1, CERS5, DCAF16, RGS5, MED21, SRR, KCNJ11, KIF3B, COX5A, NUDC, UBN1, HEY2, C1orf50, SCAMP2, SPG7, CLDN7, KYAT3, CENPV, ACP2, PLEKHM1, SRD5A3, DVL2, SPATA33, PRSS53, BCKDK, SPTBN5, FBF1, RRP1B, TEAD2, ACTR1B, PPCDC, GPBP1L1, TASOR, ZNF641, SBF2, AKR1B1, MRPL38, NOC3L, NCALD, VPS9D1, VKORC1, CDC16, FAM219B, TBC1D19, CD164, DEF8, SMPD2, CHRNB1, OPRL1, PRSS36, TMEM50A, NR1H3, ACTRT3, PPP4C, CASP7, CNPY3, GCHFR, NSUN6, ULK3, MAP6D1, HAUS8, LAYN, FHL5, HSF2BP, TRIM73, KDM6B, ARL17B, ARL17A, PKN2, ZNF568, THAP3, AK9, CRYAB, SNX1, UBE2Z, ZNF493, IBA57, STK32C, XPA, THOC5, NDUFAF6, CDC42EP3, RPS26, NAA25, ZNF585B, TPD52L2, ZBTB24, AFAP1L1, NUP160, GUCY1A1, PABPC1, ANKRD36, OSGIN2, CHP1, ZNF500, MGRN1, STAG3, REPIN1, TMEM116, MRPL55, ATG13, CLOCK, ATP8B3, SLC35F6, RAB24, SUFU, PPP1R14B, TRAF3IP3, MET, MTHFSD, RMC1, IDNK, RYK, SLC35D4, GOPC, TBX2, RBMXL1, SWAP70, SPATA2L, STX4, RERE, WNT3, PASK, EDEM3, SLC22A5, MSRA, SUOX, TMEM165, TRIM47, ARL14EP, CCDC163, POU2AF3, CEP41, CNOT12, TSTD2, QPCT, MYO9B, CDC25A, SDCCAG8, DDX42, LRP4, NPC1, TRIP4, THEM6, DBR1, SPMIP6, MAP9, TMEM8B, PGGT1B, PDLIM4, C1GALT1, UBE2D3, CHDH, WNT2B, GMEB2, HIBADH, SLC4A7, ERAP1, SLC16A1, NSF, CFDP1, TBX6, POC1B, ARHGAP27, ARID3B, ALDH2, SIK2, GTF2H2C, S1PR2, HSD17B12, LSP1, CHMP1A, FNBP4, BCAR1, FES, KLF16, IQCB1, JPH2, MAP4K5, KAT8, CNPY4, OBSCN, ELP5, ATP5MC1, DRC4, MAPK3, CSK, PEX11G, ADO, SPNS1, FBXW8, ZNF140, OS9, SLC26A6, NUSAP1, LRRC37A2, HOXB3, ANKFY1, BCL2L1, SMARCD1, TMEM219, MAPT, P4HA2, RALGPS1, ROGDI, UFL1, CCNE2, SIGLEC16, RTF1, FANCA, LIMA1, DENND4B, DDHD2, ARHGAP24, ARL3, MRPL23, CENPW, ACACB, AGT, PBX3, PEAK1, LMOD1, CTDNEP1, CAPZA1, NUDT16L1, DYNLT5, DLG4, PHIP, NAA38, ZDHHC18, ABCF3, GFM1, CYP11A1, ZFP30, RPP25L, TMEM176A, RBMS2, PPP2R1B, EXOC4, COPS7A, REEP3, HSD3B7, SLC39A13, LDB3, SULT1A2, HECTD4, RAB5B, DBNDD1, USP19, TP53INP1, NEIL2, FIGN, CSTPP1, WDR7, PTPN12, SOX6, TNFSF12, PDXK, CRK, RBM20, FIG4, STOX1, MTHFR, RNF34, GTF2IRD2B, RHOC, NCOA1, TRIM65, ARVCF, KDM2B, MANBA, CELF1, TCTA, BMAL1, UBL7, ACE, CFAP119, CDK10, NT5C2, RSRC1, GNGT2, COA8, IRAK1BP1, ASB8, BICC1, MAPKAP1, USP36, CEP68, ZNF408, RNPS1, C20orf204, NELFCD, ARHGAP42, SNF8, LRRC61, ZNF607, LAT, KANSL1, CISD2, SFXN2, YEATS4, EHD4, SIPA1, NMT1, TCEA2, PRDM8, ACADVL, KLC1, RGS19, BRAP, CLCN6, PLEKHJ1, IRF5, PCCB, MPI

Column: Table_1.XLSX-Table_S6-Unnamed_1
Caption: (Willer et al., 2013). The details of each summary statistic dataset are provided in **Supplementary Table 1**  Click here for additional data file
Genes (48): FTSJ3, ATP2A1, PIK3C3, URM1, GP1BA, DHRS11, SPNS1, OXER1, NUPR1, DDX42, NEGR1, PRSS53, LAT, EIF3CL, KAT8, ARMC5, KNOP1, LIN7C, AKTIP, HAAO, MIS12, TNFRSF14, STX1B, TUFM, SULT1A2, CDK5RAP3, BCS1L, METTL15, SH2B1, NFATC2IP, C1QTNF4, SCRN2, VKORC1, FBRS, EIF3C, FAIM2, ADCY3, DNAJC27, RMC1, CERCAM, GPRC5B, MED23, MAP2K5, POC5, SLC27A4, PLCD4, SGF29, SULT1A1

Column: Table_1.XLSX-Table_S8-Table_S8_GWAS-Catalog_analysis_of_the_shared_genes
Caption: (Willer et al., 2013). The details of each summary statistic dataset are provided in **Supplementary Table 1**  Click here for additional data file
Genes (54): TMED1, RHOC, ICAM5, PTPRJ, CSTPP1, INO80, VAMP8, CARM1, SMARCA4, NAA38, MAT2A, MOV10, SCAMP2, ACP2, LSP1, PLEKHG1, DNM2, HAUS8, CACNA1D, DDB2, ATP2B1, ABO, PLCB1, MECOM, ULK3, XCR1, PPP2R2C, COX5A, MPI, ADCY5, AXL, CCR1, EDNRA, TIMM29, RABEP2, YIPF2, TAF1A, GGCX, MEF2C, PACSIN3, ARFGAP2, CUX2, C19orf38, ATP2A1, ADCY3, EXD1, IL6R, CHP1, KLHL32, BDNF, FAM219B, NR1H3, ENPEP, FYCO1
